Paper: PMC6242934
Source: Rummagene, which extracts columns of genes from supplementary tables. Genes are given as human symbols even where the study used another organism, and not in the table's order.

Column: 41598_2018_Article_35138.nxml--Gene_Name
Caption: motifs, +/−KRAB effector domain, chromosomal locations, etc, some of which were previously identified as bimorphic**1**  Properties of C2H2-ZNF genes analyzed in this studyZNF2ZNF12ZNF43ZNF134ZNF280BZNF627
Genes (6): ZNF43, ZNF280B, ZNF12, ZNF627, ZNF2, ZNF134
